Paper: PMC6370792 (part 3 of 3)
Gene lists read by software from the paper's tables and supplementary files (Rummagene). Names were converted to human gene symbols, whatever the organism studied; row order is not kept.

Column: 41398_2019_402_MOESM7_ESM.xlsx-g_RANlet-Table_S9g_Top_gene-based_associations_p_0_05_detected_with_RANlet
Caption: Supplementary Results: most significant gene-based associations
Genes (948): A2M, A2ML1, ABCA4, ABCB8, ABCC3, ABCG1, ABI3BP, ABL2, ACKR3, ACP6, ACTA1, ACTN1, ADAM33, ADAMTS10, ADCYAP1R1, ADGRL3, ADM, ADO, ADRA1B, AFG3L2, AGAP1, AGT, AGXT2, AIDA, AIG1, AK4, ALKBH2, ALX4, AMHR2, AMZ2, ANKRD18B, ANKRD27, ANKRD42, ANKRD60, ANKS1B, ANO3, ANO4, ANXA11, ANXA6, AP1M1, AP2A2, AP3B1, AP4B1, APOC2, APOC4, APOD, APOL4, AQP9, ARAP2, ARF1, ARFGEF2, ARHGEF33, ARHGEF40, ARL5C, ARMC12, ARMH2, ARPC3, ARSB, ARSK, ASTN2, ASXL3, ATF7, ATP2B1, ATP4A, ATP5F1A, ATP5MC2, ATP6V1A, AUP1, AVP, B3GNT8, B4GALT7, BAZ2B, BCAR3, BCCIP, BCL2L2, BCL2L2-PABPN1, BCL7C, BIRC5, BNIP2, BNIP5, BPIFA2, BRDT, BRIP1, BTBD9, C10orf120, C10orf62, C11orf42, C16orf86, C19orf18, C19orf33, C1QL2, C1orf35, C1orf53, C2orf81, C5orf46, CA13, CAAP1, CACNB1, CALM1, CALR, CAMK1D, CAMK1G, CAMK2A, CARS1, CATSPERG, CAV1, CAV2, CAVIN1, CBLN4, CBX2, CCDC106, CCDC125, CCDC141, CCDC142, CCDC190, CCDC90B, CCHCR1, CCL18, CCL19, CCL27, CCNT2, CD160, CD302, CD3E, CDADC1, CDC20, CDC42EP3, CDH1, CDH17, CDH23, CDH3, CDK17, CDK7, CDKN1C, CDR2, CDX1, CEBPE, CENPC, CEP19, CEP78, CERK, CFAP119, CFAP95, CFLAR, CHFR, CHL1, CHST11, CHST9, CIBAR2, CIMAP1B, CIMIP5, CIT, CKAP2L, CLDN3, CLEC10A, CLEC2D, CLEC4C, CLGN, CLPTM1, CLXN, CNIH3, CNOT6L, COL17A1, COL4A1, COLEC11, COMMD5, COPS4, COX10, COX7C, COX8C, CPNE3, CPNE4, CPXM1, CRAMP1, CRIPTO, CSE1L, CSF1R, CSN1S1, CST2, CST3, CST5, CST9, CTLA4, CTRL, CTSV, CWC22, CXCL14, CYLC2, CYP2C8, CYP46A1, CYP4B1, DACT1, DAP, DARS1, DBN1, DCTN4, DDHD1, DDX27, DEAF1, DEFB125, DEPDC7, DGUOK, DHRS1, DHRS7, DHRS7B, DHX32, DIDO1, DLX3, DMAC2, DNAH14, DNAJB9, DNAJC22, DNAJC25, DNAJC25-GNG10, DNAL4, DOCK2, DPY19L3, DPYS, DQX1, DRD4, DRG2, DSCAM, DUSP12, DUSP19, DYNLT1, DYSF, E2F2, EBPL, ECRG4, EDC4, EDRF1, EEA1, EEF1D, EGR2, EIF4E3, ELAVL1, ELMOD2, ELOVL1, ELOVL3, ELOVL6, EMG1, ENPP3, ENPP6, EPHA7, EPHX1, EREG, ERFE, ERICH2, ERICH4, ERMAP, ERP44, ERVV-2, ETFA, ETV5, ETV7, EXOSC5, FABP7, FAF2, FAM13C, FAM168B, FAM177B, FAM184B, FAM216A, FAM221B, FAM234A, FAM234B, FAM91A1, FBLN2, FBRS, FBXL3, FBXO21, FBXO43, FCN2, FCRL4, FEM1A, FGF11, FGF6, FGF8, FMN2, FN3K, FNDC3A, FOXG1, FOXJ1, FRS2, FRS3, FSCN1, FZD7, GABRA5, GAD1, GADD45A, GALM, GALP, GALT, GAP43, GAPVD1, GAREM2, GCNT4, GDF3, GEM, GEN1, GFOD2, GFRA2, GFRA4, GHITM, GID8, GIMAP4, GIMAP6, GJA8, GKN2, GLB1L2, GLOD4, GLT8D1, GLTPD2, GNB1L, GNG10, GNPNAT1, GNRHR, GOLGA3, GOLGA5, GOLT1B, GORASP2, GPC5, GPHB5, GPN3, GPR18, GPR25, GPRIN1, GRAMD4, GRB7, GRIA1, GRIN2B, GRK6, GRWD1, GSDMC, GSG1, GYS1, GYS2, H1-4, H3-5, HAUS1, HDAC2, HEATR6, HERC2, HEY1, HIF3A, HINT2, HMGB2, HMGXB3, HOGA1, HOXB1, HOXB2, HOXB3, HOXB4, HOXD1, HOXD3, HOXD4, HPCAL1, HS3ST3B1, HSH2D, HSP90AB1, HTN1, HTN3, HTR1B, HTR6, HTRA2, HVCN1, HYCC2, HYI, ICOS, IDO1, IER2, IFNB1, IFNW1, IFT20, IFT56, IFT74, IL11RA, IL1A, IL1B, IL2RA, IL36G, IL6R, ILK, ILKAP, IMP4, INO80B, INTS2, INVS, IQCH, IQCJ-SCHIP1, IQCN, IRX6, ISCA1, JUND, KATNAL1, KBTBD8, KCNA7, KCNK6, KCTD14, KCTD17, KCTD19, KCTD20, KCTD21, KCTD5, KGD4, KIDINS220, KIF13A, KIF1A, KIF1C, KIF2B, KIF7, KIR3DL3, KLHL30, KLK12, KRT32, KRT35, LAIR2, LAMB3, LAMTOR5, LBX2, LCA5, LCAT, LCE1B, LCE1C, LCE1D, LCE6A, LDLRAD1, LGI1, LHB, LHFPL7, LIN54, LIPA, LIPH, LIPK, LOXL3, LPCAT3, LPP, LRATD2, LRRC19, LRRC2, LRRC36, LRRC45, LRRC8C, LRRK2, LSM6, LTF, MAD1L1, MAGOHB, MALT1, MAP3K12, MARVELD2, MATN4, MCAM, MCHR2, MCOLN2, MDH2, MED8, MEIS2, MELK, MEP1B, METTL3, MFAP5, MFF, MGAT4D, MICAL2, MIEN1, MLC1, MLNR, MMP26, MMRN2, MOGAT3, MOGS, MOSMO, MOV10L1, MPL, MPST, MPV17L2, MRPL53, MRPL55, MT1HL1, MTTP, MUC20, MUC21, MUC4, MYL10, MYO16, MYO1B, MYO3B, NAA50, NAMPT, NANOGNB, NAT9, NCALD, NDNF, NDRG2, NDUFB2, NDUFB3, NDUFC2, NDUFC2-KCTD14, NEB, NECAP1, NEDD9, NEK4, NFYC, NHERF1, NIF3L1, NKAIN3, NKX6-1, NLRP1, NOP56, NOTCH4, NPC1L1, NPFF, NPR2, NR1I2, NR2C2AP, NRN1L, NT5DC2, NTF4, NTNG2, NUDCD3, NUDT17, NUDT19, NUDT5, NUP214, NUTF2, OGDH, OLA1, OR11H4, OR1E1, OR2A4, OR2V1, OR3A3, OR51I1, OR51M1, OR51Q1, OR5H2, OR6S1, ORC2, OSBPL6, OSTN, OTX2, OVCH1, OXT, P2RX7, P2RY2, PABPN1, PACSIN2, PADI2, PARP1, PAX3, PCDH10, PCDH20, PCDHGC3, PCDHGC4, PCF11, PCGF1, PCLO, PCNX4, PCOLCE, PCSK1, PDCD5, PDE4C, PDLIM7, PDS5B, PDZD8, PDZD9, PECR, PEX11G, PGC, PGM3, PGM5, PHB2, PHKG2, PHYHIPL, PIGH, PIGX, PISD, PITPNC1, PITX3, PLAA, PLAC9, PLCD1, PLEKHB2, PLEKHG4, PLEKHG7, PLEKHH1, PLIN1, PLK5, PMEL, PNPO, POLG, POLR1F, POLR2D, POLR2K, POLR3A, POLR3C, POLR3E, POMT1, POR, POTEE, PPCDC, PPFIBP1, PPIL3, PPP1R17, PPP1R2, PPP2R2C, PRB1, PRDM12, PRKAA1, PRKAR1A, PROK1, PROP1, PRPH, PRPS1L1, PRPSAP2, PRR13, PRR14, PRR15L, PRR20A, PRR7, PRRC2B, PRSS27, PSG9, PSKH1, PSMB10, PSMC6, PSMD12, PSMD7, PTAR1, PTGER4, PTGR3, PTPN18, PTPRG, PTPRS, PVALB, PXT1, QSOX1, RAB2B, RAB3A, RAB40B, RAB5A, RAB6C, RAB8A, RABIF, RAC3, RAD17, RAD51AP2, RAD52, RAD9B, RADIL, RAI1, RALBP1, RALYL, RANBP10, RAPGEF1, RBBP4, RBBP6, RBIS, RBM15, RBM20, RBM22, RBPJL, RELA, RERE, RFC1, RFPL4AL1, RFXANK, RGS11, RGS9BP, RGSL1, RHBDL3, RHPN2, RIMS2, RIPOR2, RNASE2, RNASE8, RNASEL, RNF115, RNF216, RNF225, RNF40, RNF44, RPL19, RPL26L1, RPL8, RPS5, RRP8, RSBN1L, RSPRY1, RTKN, RUVBL2, RWDD2A, RXFP3, S100A7, SAMTOR, SARDH, SARM1, SBDS, SBK2, SBSN, SC5D, SCAMP5, SCGB3A2, SCHIP1, SCOC, SCP2, SCT, SEBOX, SELP, SEMA4F, SERPINI2, SETD6, SFTPD, SHC2, SHE, SHOC1, SIGMAR1, SIPA1, SIX3, SKIC3, SLAMF1, SLC10A7, SLC12A8, SLC15A1, SLC16A4, SLC17A5, SLC17A9, SLC18A2, SLC1A1, SLC20A1, SLC22A10, SLC25A2, SLC26A2, SLC2A2, SLC2A7, SLC35B2, SLC35G5, SLC38A1, SLC38A2, SLC4A5, SLC52A2, SLC67A1, SLC6A17, SLC6A2, SLC6A7, SLC7A5, SLC7A8, SLK, SMC6, SMIM12, SMIM17, SNCB, SNCG, SNX18, SOX11, SP1, SP2, SP3, SP5, SP7, SPAG8, SPATA31D1, SPATA31D3, SPATS2, SPCS1, SPCS2, SPEM2, SPNS2, SRCAP, SRD5A3, SREK1, SRP9, SRRM3, SRSF3, SSC5D, SSX2IP, ST6GALNAC5, STAB1, STAM2, STARD13, STAT3, STAT5A, STAT5B, STAU1, STK38, STRN, STX10, STYK1, STYX, STYXL1, SUSD1, SUSD3, SVBP, SYK, SYNC, SYNRG, SZT2, TAF10, TAF9, TARBP2, TARP, TAS2R5, TBC1D9, TBCD, TBX1, TBXT, TDRD10, TDRD12, TEX44, TFAP2A, THAP11, THOC1, THRSP, THUMPD2, TIGD6, TIMP3, TIPARP, TIPRL, TLCD3A, TLX2, TLX3, TM4SF20, TM4SF5, TMC2, TMED9, TMEFF2, TMEM102, TMEM114, TMEM120A, TMEM147, TMEM168, TMEM169, TMEM178A, TMEM196, TMEM215, TMEM235, TMEM265, TMEM41A, TMEM65, TMEM80, TMEM97, TMT1A, TNFAIP1, TNFAIP8, TNKS, TPPP3, TRH, TRIM21, TRIM32, TRIM47, TRIM6, TSHR, TSLIG1, TSLIG3B, TSLP, TSNAXIP1, TSPAN12, TTC31, TTC33, TTC7A, TTLL4, TUBGCP3, TUT7, TYMP, UBA6, UBE2H, UBE2W, UBL3, UBN2, UCK1, UCP1, ULBP3, UNG, UQCC5, UQCRC2, USF3, USP14, USP8, UST, VILL, VMA12, VMA22, VMO1, VN1R2, VN1R4, VNN1, VPS13B, VPS53, VPS54, VSNL1, VSTM2B, VTN, VWA3A, WBP1, WBP2, WDR36, WDR54, WDR91, WDSUB1, WLS, WSCD2, XRCC5, XRRA1, YIF1B, YTHDF1, YWHAE, ZC3H18, ZDHHC1, ZMAT4, ZNF12, ZNF134, ZNF154, ZNF211, ZNF250, ZNF251, ZNF256, ZNF34, ZNF395, ZNF440, ZNF444, ZNF491, ZNF517, ZNF518B, ZNF530, ZNF551, ZNF578, ZNF586, ZNF606, ZNF608, ZNF616, ZNF629, ZNF676, ZNF677, ZNF688, ZNF7, ZNF701, ZNF747, ZNF750, ZNF776, ZNF777, ZNF823, ZNF835, ZNF837, ZNF862, ZNF883, ZNFX1, ZSCAN4

Column: 41398_2019_402_MOESM7_ESM.xlsx-h_RANpic-Table_S9h_Top_gene-based_associations_p_0_05_detected_with_RANpic
Caption: Supplementary Results: most significant gene-based associations
Genes (945): AARS2, AATF, ABCA7, ABCB4, ABHD1, ABHD18, ABL2, ABRAXAS2, ACBD6, ACBD7, ACHE, ACOT7, ACP7, ACTG2, ACTL6B, ACTR3, ACVR1, ACVR1B, ADAMTS3, ADCY6, ADCYAP1R1, ADD3, ADGRB2, ADGRD1, ADRA1B, AEBP1, AGO2, AGRN, AGXT, AIDA, AIFM3, AK7, ALDH8A1, ALK, ALOX5AP, ALPL, ANKRD13A, ANKRD18B, ANO10, AP2A2, AP3B1, AP3S1, APAF1, APBB2, APOD, APOF, APOL4, AREL1, ARHGAP26, ARHGAP45, ARID1A, ARL15, ARMC12, ARPC3, ARSK, ART1, ART5, ASAP2, ASCC2, ASCL5, ASPH, ASPHD2, ATF7, ATG7, ATM, ATOH8, ATP10B, ATP12A, ATP1B3, ATP5F1A, ATP6V0E2, ATP6V1A, AVP, BAG4, BAZ2B, BCL2L12, BCL2L2, BCL2L2-PABPN1, BCL7C, BCS1L, BDH2, BHMT, BLCAP, BMAL1, BOC, BPIFA2, BRIP1, BTBD7, C11orf65, C12orf76, C16orf90, C19orf18, C1QTNF1, C1QTNF7, C20orf141, C2orf72, C3orf52, CA5A, CABP7, CACNA2D2, CACNG1, CAPN1, CASP12, CASS4, CBLN1, CCDC122, CCDC141, CCDC17, CCL22, CCM2L, CCNB1IP1, CCNT1, CCR3, CCT2, CD14, CD160, CD2, CD302, CDADC1, CDC25B, CDC37, CDH20, CDK10, CDK3, CDRT15, CDX1, CENPE, CFAP119, CFAP141, CFAP65, CFAP95, CFTR, CHAC1, CHD7, CHD9, CHFR, CHGA, CHRNA3, CHRNA5, CHST1, CHST11, CIBAR2, CLEC19A, CLGN, CLMB, CLPS, CLTCL1, CLVS1, CMIP, CMKLR2, CNOT7, CNOT9, CNPPD1, CNPY2, COL10A1, COL19A1, COL4A2, COQ10A, COQ8A, CORO1C, CPNE3, CPXM1, CRACD, CREB3L1, CREB3L4, CREB5, CREBL2, CROT, CRTC2, CRX, CRYZL1, CS, CSE1L, CSNK1G1, CST3, CST9, CTAGE4, CTBP2, CTDSPL2, CTF1, CTRB1, CTSB, CTSO, CX3CL1, CYP27A1, CYP4A22, CYP4F11, CYP4X1, CYP4Z1, DARS1, DBN1, DCDC2, DCTD, DCTN4, DDC, DDHD2, DEGS1, DENND1A, DENND4B, DFFA, DHX15, DHX35, DIAPH3, DIDO1, DIMT1, DIPK1C, DMGDH, DMRTA1, DMTF1, DNAH8, DNAJB12, DND1, DNTT, DPPA5, DRAM1, DRC5, DRC8, DSCAML1, DTL, DUSP18, DUSP19, DUSP6, DYSF, EBPL, EDN3, EFR3A, EIF2A, EIF2B4, EIF3F, EIF3J, ELMO1, ELMO2, ELMOD2, ELOVL2, ELP1, EMC1, ENPP6, EPCAM, EPO, EPS8L1, ERC2, EREG, ERGIC2, ERICH6, ERV3-1, ESD, ESR1, ETV7, EVA1C, EXOC6B, FABP7, FAM117B, FAM120A, FAM120AOS, FAM13B, FAM13C, FAM181B, FAM216A, FAM222A, FAM234A, FAM53A, FANCI, FASTKD2, FBRS, FBXL17, FBXL3, FCER2, FCHO2, FCHSD2, FEM1A, FEZ2, FGF6, FHIP1A, FHIT, FNDC4, FOXP2, FRMD8, FRS2, FSD2, FXR2, GALNT12, GALNT13, GALP, GAPVD1, GART, GAS2L2, GATAD2B, GCGR, GCHFR, GCKR, GEN1, GFM1, GGTLC2, GIGYF1, GIMAP6, GIT2, GJA1, GLTP, GMEB1, GNAT1, GNB1L, GNB2, GNPTAB, GOLM2, GOLT1B, GPAM, GPATCH3, GPBP1L1, GPN2, GPN3, GPR150, GPR151, GPR18, GPR183, GPR19, GPR87, GRAMD1B, GRAP2, GRB7, GRIK3, GRIN2B, GRIN2D, GRK6, GRK7, GRM2, GRPEL1, GSC, GSDMA, GYS1, GZMH, H1-6, H2AC6, HAMP, HAPLN4, HARS1, HARS2, HAUS1, HCRTR2, HDDC3, HEXIM1, HEXIM2, HHIPL1, HMGB2, HMGXB3, HOMEZ, HOOK1, HOXB3, HOXB4, HOXB5, HPCAL1, HSPA13, HSPA4L, HYKK, ICAM2, ICOS, IFFO2, IFNB1, IFNW1, IFT172, IFT20, IFT56, IGFN1, IK, IKZF3, IL1R2, IL23A, IMPG1, INO80, INSR, INSYN2B, INTS2, INVS, IPCEF1, IQCJ, IQCJ-SCHIP1, IRAK1BP1, IRF3, IRGM, IRS2, IRX2, ISOC2, ITGB2, ITGB3, ITGBL1, IZUMO2, JAG1, JDP2, JTB, KANSL2, KAZALD1, KAZN, KBTBD8, KCNE4, KCNK13, KCTD17, KCTD20, KDF1, KHDC3L, KIAA0040, KIF17, KLHL12, KLHL27, KLK10, KLK7, KLK8, KLK9, KMT2E, KRT2, KRT3, KRT81, KRT83, KRT86, KRTCAP3, L3MBTL3, LACC1, LAMTOR2, LARP1B, LARP4, LCT, LDHD, LDLR, LETM2, LGI1, LHB, LHX8, LIMS1, LIN9, LIPK, LIPN, LPIN2, LRMDA, LRRC10, LRRC3C, LRRC40, LRRFIP1, LSM1, LTA, LTBP2, LTF, LXN, LY75-CD302, LZTS1, MAB21L4, MACROD2, MAP2, MAPKAP1, MAST1, MBLAC2, MBOAT7, MCEMP1, MCM6, MCMBP, MDFIC, MEP1B, MFSD8, MGAT4D, MICALL2, MIEN1, MIXL1, MMP16, MORN4, MOSPD3, MRPL13, MRPL33, MRTO4, MSTN, MTBP, MUC20, MXI1, MYH13, MYH7, MYLK3, MYO16, MYO1H, MYOZ2, NAA50, NAA60, NABP2, NAF1, NASP, NBPF10, NCAN, NDUFA2, NEK1, NEU3, NFIA, NFKBIL1, NGDN, NKX6-1, NLRP1, NNAT, NOMO1, NOSIP, NPAP1, NPAT, NPBWR2, NR0B2, NRBP1, NSD3, NSFL1C, NSUN2, NT5C1A, NTF3, NTNG2, NUAK1, NUDC, NUDT17, NUDT19, NUP210L, NUP35, OAZ2, ODC1, OLAH, ONECUT1, OPALIN, OPRL1, OR10A7, OR11H4, OR2B11, OR5V1, OR6B1, OR6C65, OR6C74, OR7A10, OR7G2, OR9K2, ORC6, OTUD6B, OXT, OXTR, P2RY14, P2RY2, PABPC3, PABPN1, PAK5, PAN2, PAPOLB, PARD3, PARP1, PARP2, PATJ, PATL2, PCDH10, PCDH20, PCDHA1, PCDHA10, PCDHA11, PCDHA12, PCDHA13, PCDHA2, PCDHA3, PCDHA4, PCDHA5, PCDHA6, PCDHA7, PCDHA8, PCDHA9, PCDHAC1, PCDHAC2, PCDHB11, PCDHB16, PCDHB5, PCDHB6, PCDHB7, PCDHB8, PCDHB9, PCGF5, PCLAF, PCOLCE, PDCD1LG2, PDE4A, PDE4D, PDGFD, PDGFRL, PDLIM7, PEBP4, PEX11G, PEX14, PHF2, PHF21A, PHIP, PHKG2, PHYH, PHYHIPL, PIGN, PIGV, PITPNC1, PIWIL1, PKHD1, PLA2G12B, PLA2G4A, PLCD4, PLEK, PLIN4, PLK4, PLPP3, PLPP5, PMEL, POGLUT3, POLD1, POLDIP2, POLG, POLR1A, POLR1F, POLR2A, POLR3C, POMT1, POP7, POT1, POU4F2, PPARGC1A, PPCDC, PPP1CC, PPP1R12C, PPP1R3E, PRB1, PREB, PRKAA1, PRKAR1A, PRKD1, PRMT1, PRMT9, PRPF38B, PRPH2, PRR12, PRR14, PRR29, PRR30, PRR7, PRRC2B, PRRG2, PSCA, PSMA4, PSMC1, PSMC6, PSMD12, PSMD13, PSMD14, PTCH2, PTGER4, PTPRQ, PTTG1IP, PTTG2, PUM1, PUM3, PXT1, PZP, R3HCC1, RAB13, RAB25, RAB7A, RAD51AP2, RAD52, RADIL, RALYL, RANBP17, RASGRF2, RASL10B, RBAK, RBAK-RBAKDN, RBM20, RBM22, RBM44, RBPMS2, RECQL, REG1A, RELCH, RELN, RETREG2, RFPL4AL1, RGS11, RIOX1, RIPK4, RLBP1, RNF115, RNF223, RNF25, RNF40, RNF41, RP9, RPL37, RPS23, RPS27, RRAS, RSPO4, RTF2, RTN1, RTTN, RUVBL2, RYR2, S100A7, S1PR3, SACK1D, SAMM50, SARDH, SARM1, SAT2, SATB1, SCAF1, SCAF4, SCAMP5, SCD, SCGB1C1, SCGB2B2, SCHIP1, SCMH1, SCN9A, SDHAF4, SEBOX, SEC14L1, SEC14L2, SEC23IP, SELENOS, SELENOT, SEMA3F, SEPHS1, SERP1, SETD7, SFMBT2, SFN, SGSH, SH2D4A, SH2D5, SH3PXD2A, SHISA9, SIGLEC11, SIPA1L3, SKIC3, SLC13A1, SLC16A6, SLC23A3, SLC24A3, SLC25A1, SLC25A31, SLC25A45, SLC26A11, SLC26A2, SLC2A2, SLC35G6, SLC35H1, SLC37A1, SLC38A3, SLC38A7, SLC39A1, SLC44A1, SLC46A3, SLC6A13, SLC6A7, SLC7A9, SLC9B2, SLCO2A1, SLCO5A1, SLFNL1, SMC6, SMIM17, SMIM3, SMUG1, SMURF1, SMYD3, SNRK, SORL1, SP7, SPATA2L, SPATS1, SPCS2, SPG11, SPOCK3, SRCAP, SREK1, SRSF11, SRSF3, SRSF8, SSBP2, SSH1, SSUH2, ST14, STAT2, STAT3, STAU1, STK3, STK36, STK38, STYX, SUCLG1, SUCLG2, SUMO3, TADA2B, TAGLN3, TARS1, TBC1D1, TBC1D9, TBR1, TBX1, TBXT, TCEA2, TCERG1, TCF23, TDRD12, TENM3, TENT5B, TEX2, TFDP2, TFEC, TFR2, TFRC, THBS4, TIGD6, TLL1, TLX3, TMC2, TMC5, TMCC3, TMCO4, TMCO6, TMEM106B, TMEM151B, TMEM184C, TMEM239, TMEM243, TMEM247, TMEM265, TMEM268, TMEM63C, TMEM69, TMEM9, TMEM97, TMPRSS7, TNFAIP1, TNFRSF19, TNFRSF9, TNK2, TNNI1, TOP2A, TP53BP2, TPM3, TPM4, TRAPPC5, TRIB3, TRIM21, TRIP4, TRNP1, TSEN34, TSHR, TSPAN5, TTC33, TTC5, TTC7A, TTK, TTLL4, TUBGCP3, TXNDC11, UAP1, UBA6, UBAC2, UBAP2L, UBE2G2, UBE2W, UBN2, UBR2, UBR4, UBXN4, UCK1, UCK2, UCP1, UCP3, UFD1, UFSP1, UGCG, UHMK1, UNC45A, USF2, USP37, UTP23, VDR, VMA12, VPS13B, VPS33B, VPS35, VPS35L, VPS37A, VPS37D, VRK3, VSNL1, VTN, WDFY2, WDR55, WDR7, WDR72, WHAMM, WIPI2, WNT8A, WSCD2, XCL2, XKR5, XRRA1, YBX2, YTHDF2, ZAN, ZBED2, ZBED5, ZBTB2, ZBTB4, ZBTB7A, ZC3H7A, ZDHHC18, ZER1, ZFAND2B, ZFAND5, ZMAT2, ZMYND11, ZNF112, ZNF117, ZNF142, ZNF257, ZNF280D, ZNF300, ZNF302, ZNF334, ZNF347, ZNF43, ZNF444, ZNF471, ZNF473, ZNF519, ZNF541, ZNF576, ZNF586, ZNF587, ZNF587B, ZNF606, ZNF609, ZNF616, ZNF629, ZNF665, ZNF676, ZNF689, ZNF727, ZNF747, ZNF764, ZNF79, ZNF814, ZNF862, ZNF880, ZNF91, ZRANB1

Column: 41398_2019_402_MOESM5_ESM.xlsx-a_WRead-Table_S7a_Association_of_variants_annotated_to_candidate_genes_with_WRead; 41398_2019_402_MOESM5_ESM.xlsx-b_Wspell-Table_S7b_Association_of_variants_annotated_to_candidate_genes_with_WSpell; 41398_2019_402_MOESM5_ESM.xlsx-c_NWRead-Table_S7c_Association_of_variants_annotated_to_candidate_genes_with_NWRead; 41398_2019_402_MOESM5_ESM.xlsx-d_PA-Table_S7d_Association_of_variants_annotated_to_candidate_genes_with_PA; 41398_2019_402_MOESM5_ESM.xlsx-e_DigSpan-Table_S7e_Association_of_variants_annotated_to_candidate_genes_with_DigSpan; and 3 more
Caption: Supplementary Results: Associations in candidate dyslexia susceptibility genes
Genes (9): CNTNAP2, DCDC2, DNAAF4, FOXP2, GCFC2, GRIN2B, KIAA0319, MRPL19, ROBO1
